Gene lists read by software from the paper's tables and supplementary files (Rummagene). Names were converted to human gene symbols, whatever the organism studied; row order is not kept.

Genes (42): ADD3, ANG, ATAD2, BTN3A3, CCNE2, CDC45, COXFA4L3, CYB5R2, DHFR, DUSP6, E2F7, ECI2, EGR1, EPHA2, FANCI, FJX1, FOS, FOSL1, GIMAP2, IER3, LOC100652777, LRP8, MCM10, NUAK2, OXCT1, PBK, PBLD, PHLDA1, PLCB4, PNRC1, PSMB9, RGN, RRM2, S100A2, SELENOP, SHCBP1, SLC20A1, SMIM24, SPRY4, UBD, VANGL2, ZSCAN31
Column: 13046_2020_1823_MOESM4_ESM.xlsx-GSE98399-DEGs-Gene
Caption: and MEK were correlated with HSF1 and its target genes (Fig. 5g-j) such as HSPA**4**  Additional file 4: Table S3. Source files of bioinformatics analysis on EGFR pathway (GEO GSE98399 datasets)

Paper: PMC7797143
